Paper: PMC11839865
Source: Rummagene, which extracts columns of genes from supplementary tables. Genes are given as human symbols even where the study used another organism, and not in the table's order.

Column: 10238_2025_Article_1589.nxml-Table_2-Symbol; 10238_2025_Article_1589.nxml-Table_2-EnsemblGeneID
Genes (10): CXCL8 ICAM1 IL1A IL1B IL6 IRF1 MYD88 NFKB1 TLR2 TNF
